Paper: PMC11225799
Source: Rummagene, which extracts columns of genes from supplementary tables. Genes are given as human symbols even where the study used another organism, and not in the table's order.

Column: v319.xml-Table_2-Factor
Genes (7): AGRN, CCM2, CXCL12, DSP, FSTL1, RSPO1, VEGFA
